Paper: PMC6121016 (part 3 of 4)
Gene lists read by software from the paper's tables and supplementary files (Rummagene). Names were converted to human gene symbols, whatever the organism studied; row order is not kept.

Column: Table_1.XLS-TableS1_txt-Unnamed_8
Caption: genes with the largest correlations for each cancer type were shown in Supplementary Table **S1**  Click here for additional data file
Genes (955): MRC2, SOD2, DCN, ZNF34, MATK, PLEKHA2, METTL21A, BNC2, ZNF2, SIGLEC9, SH3BGRL, C1QTNF1, LTBP2, SLC16A2, SIGLEC7, CD68, GRB2, SP140, NAALADL1, ACTA2, NLRC3, PIM2, MMP2, PDLIM3, ICOS, CCDC121, PECAM1, INPP5D, COA5, IL18R1, RCSD1, GRHL2, NKG7, CXCL12, MCUR1, CD5, SIGLEC5, KMT5B, B2M, PLA2G4C, BOC, HMCN1, GGT5, DHRS13, DOCK10, BTN3A2, ZEB1, LY9, AXL, CDH23, GIMAP2, KLRB1, ITK, IRF8, TIAM1, HLA-DPB1, DCANP1, CXCR5, CTSK, GAS7, BPHL, LDB2, MYO1G, PLEK, APOBEC3G, JAK3, MAF, ITGAX, ST8SIA1, NCF4, CASS4, PRR3, HECA, HLA-DOA, BIRC3, HLA-DRA, CCND2, GJA5, LSP1, HDC, SYDE1, SLC1A3, PIK3R6, LGALS9, PEMT, LPXN, RASA3, CD84, SERPINB9, C1R, HLA-DOB, PRKCB, HEG1, SLC37A2, AKNA, HLA-DPA1, ZBED2, RARRES1, ZCCHC24, CD300LF, TRPV2, CD86, FRS3, PTGIS, IL32, PTGS1, MYO9B, NCR3, ASB2, CNRIP1, NPL, FGF7, TNFSF12, FGD2, LTB, GNAI2, CD3D, FCER1G, SCIMP, LTA, COL6A2, FBN1, CD200R1, FAS, CDH11, ZBP1, HAVCR2, PRRX1, TRANK1, HSPB9, GLIPR2, AIF1, SVEP1, TM7SF2, EHD1, EGFL6, OPTN, EPB41L2, PLEKHO1, ICA1, MDGA1, ZNF696, PNPLA6, MTX2, PTPRO, LILRB1, CCR5, SYNE3, PSTPIP1, ITGB7, FXYD5, AGAP2, GIT2, HMOX1, APOL6, TXLNB, LRRK1, IFFO1, FCGR3A, SLAMF8, LILRA4, GNG2, FERMT3, CD40, BHLHE41, TRIM22, FCGR2A, NAGK, CD180, SIRPB2, THAP9, ADAMTSL4, ARHGAP18, TSHZ3, ADAM19, STX11, ZC2HC1C, P2RY10, LPAR6, PIGM, RHOG, SRPX, TYROBP, SPN, HLA-DQA1, C1S, CD48, SEMA7A, MILR1, TADA2A, PPFIBP1, GDF9, CSF1R, TFEC, JAK2, MMP7, FUT7, JAK1, CD3E, VGLL3, HYLS1, HLA-C, DOCK11, GGTA1, ITGAM, IL2RB, SPARCL1, CCDC183, ZNF782, KIAA0040, TMC8, CD300A, TMEM229B, DNAH14, SAMD9, PTK2B, FAM185A, SH2D1A, LILRA6, COL6A1, TAF4, LRCH1, YAE1, EGR3, VSIG4, HLA-B, DEPDC4, MYLK, RARRES2, CD28, GBP4, TIE1, EGR2, FXYD6, C2CD4D, PDPN, SAMD3, MRGPRF, ATP6V1B2, PANK1, C14orf93, CD69, LHFPL2, TBC1D10C, NFATC1, LMCD1, ADGRG5, C1orf56, PDZRN3, GIMAP7, CLIP2, VAV1, HLA-DMB, TNS3, C2orf76, CD22, TGFB3, CD4, CARD8, FMNL1, GBP1, TAGAP, PALLD, STAC3, TLR10, RUNX3, PTPN7, NUP35, DMAC2L, IRF1, BLK, HOOK1, SYNPO, LILRB4, FSTL1, MS4A6A, SNX20, RIN3, LRRC8C, MOB3A, ARPC2, RNASE6, OVOL2, CCR2, TET1, GATA3, KCNAB2, TMEM81, TGM2, SDHAF3, BCL11B, PLXNC1, CYBB, CD200, CYTH4, SYNPO2, IRAG1, APOBR, ADGRA2, NLRC4, RP9, SIRPG, SGK1, MYADM, LILRB5, RASAL3, IRAG2, SELPLG, CD44, L2HGDH, FIBIN, LGALS1, DOCK2, SP100, OAF, SIGLEC1, ARHGAP30, RESF1, ACAP1, TADA1, NLRP3, ISLR, FMOD, TMEM200A, LRRC32, SLIT3, TLR7, GNB4, AQP11, PRF1, P2RY8, APOL1, BTN3A3, CD247, CD6, SLAMF1, MED9, PEA15, XAF1, SPOCK2, CYLD, STAP1, LAIR1, RUBCNL, CLEC10A, PTPRC, GAL3ST4, EPB41L3, ZNF521, TUBB6, GPR68, SRRM5, C1orf54, CD93, ST3GAL2, IL7R, PTPN6, ZNF831, VIM, CD19, JCAD, IRF5, DPEP2, PMP22, ETS1, CAVIN1, PTPN22, S1PR1, TIMP2, NFAM1, MPEG1, RBM45, FPR3, CCL5, TPSAB1, AHNAK, NAV3, PREX1, MFSD1, ALOX5AP, ABCA9, HCN3, C2orf15, ZNF620, SAMD9L, PRR5-ARHGAP8, MS4A4A, SAMSN1, KCTD12, SASH3, TIGIT, JADE3, FNBP1, MYO5A, SCML4, VWF, HCK, SLC9A9, STAT4, EPCAM, RHOJ, RAB40B, WNT3, IL4R, PPP1R18, PTGIR, VSIR, LSAMP, MITF, TPSB2, ABCA6, MYL9, SH2D3C, MNAT1, HCLS1, HK3, BTK, SLC15A3, ICAM3, POU2F2, NARS2, CCDC69, CPED1, KBTBD8, CD14, TNFAIP8, STAB1, P2RY13, TLR8, CD96, EFNB1, HLA-DRB1, SH2B3, APOBEC3C, LAMA2, FGD5, GMFG, CYTIP, TNFAIP3, PAXIP1, COTL1, ZNF681, PPM1F, UBD, NEXN, LNX1, COLEC12, UBASH3A, TLR4, NTRK3, LCP1, TACC1, SRGN, ENTPD1, COL16A1, FAM133B, ARHGAP15, LMO2, PPP1R16B, TMEM223, ALOX5, IL18, CREB3L4, OSTM1, TMEM52, KCNMB1, CD8A, RTN1, FOXP3, RASL12, AP1S2, MOXD1, MSRB3, NCF1, EMP3, CEACAM21, LILRB3, IRF4, STK4, GRAP, FCRLA, CXCR4, NRROS, SLA, LCK, POLG2, HCST, CALHM2, CD80, LAYN, LAPTM5, SIRPA, FAM53A, DAB2, GFPT2, FCGR2C, HLA-F, CLEC7A, ETV4, ZNF669, TNFSF13B, CCL14, CD2, SLC2A9, NEK8, SFT2D3, MNDA, ADGRE5, DPT, IGSF6, CD300C, KCNMB3, SIRT4, TIMP3, ZEB2, EMILIN2, CD27, UBASH3B, FGF2, CCR6, ABLIM3, GSTM5, NELFA, FBLN2, CD37, CASKIN1, ARHGAP9, SIGLEC14, C3AR1, CRTAM, SLAMF6, CPA3, TOX2, WAS, FLVCR1, ABI3BP, FGL2, PRR5L, DTHD1, KLHL6, C17orf75, ARHGEF6, COL6A3, NECAP2, LRRC25, DOCK8, LAT, ZNF280C, GIMAP4, TAP2, LYZ, MCMDC2, EPHB6, KIAA1958, GAPT, PCOLCE, CADM3, LMOD1, ACKR1, DNMT3A, TRAF3IP3, CPXM1, C16orf54, CD82, CCL2, FBLN1, ITGAL, SLAMF7, ANKRD39, RIPOR2, TNFRSF8, SLCO2B1, LTF, CD33, IKZF1, FOLR2, P2RX7, SERPING1, IL16, IFNGR1, CYGB, DUSP28, C1QC, GDPD1, RGS9, LITAF, AOAH, GJD3, ADGRE2, FBXL7, TCF4, SATL1, CORO1A, FCRL3, CD79B, FEZ1, DEPP1, ZSCAN2, PLAAT4, TSPAN18, FAM78A, CMKLR1, PTPRCAP, FCGR1A, GRID2IP, LST1, MAN2B1, MFNG, CSF2RA, MSC, GBP2, GIMAP6, ADGRE1, DOK3, LAMA4, PIK3CD, IFI30, CLEC2B, IL34, CORO1C, ARHGEF38, RAI2, PTGER4, IQSEC1, BCL2A1, TBX21, BEND3, ARHGAP31, HEPH, RASGRP4, BTLA, SULF2, TNFAIP2, OAS2, PMS2, CCL19, FZD3, CAPG, HLX, CACNA1C, NCF2, FCGR2B, PRKCH, CFH, LTBP4, STARD8, TRAF1, CARD16, PRDM1, ZAP70, CD72, UQCC6, SELL, EVI2A, IGFBP7, TBC1D2B, GKAP1, NLRC5, CD53, ARHGAP25, RASGRP2, NCKAP1L, ZSCAN9, DHRS9, CAV1, PIK3CG, C1QA, FLI1, TCL1A, MYD88, SPON1, ITGA5, FCMR, APOL2, RAC2, GRTP1, RBBP8NL, LAP3, FRMD4A, ADA2, GM2A, ZNF774, ABCD2, SPIB, SAMHD1, TMEM177, ABI3, CASP1, LIPT2, OLFML2B, PSMB9, DST, TNFRSF14, DSE, TGFBI, DYSF, C15orf61, TIGD3, MAP4K1, F13A1, KCNJ11, PLA2G2D, TYMP, SLC7A7, RSPO1, ACVR2B, LILRB2, LCP2, LPAR5, CSK, ARSI, ARID5A, RASSF4, SUPT3H, TPM4, SPI1, ACVRL1, PDCD1LG2, TMTC4, ZNF141, EFHD2, PTPN1, MFAP4, CD79A, TNIP1, ZFP69B, FPR1, RASSF2, ITGA4, ZFP36L2, RELB, GAB3, MS4A7, PARS2, FGD3, THEMIS2, TNFSF8, GAS1, PRNP, PLEKHO2, GNGT2, CALD1, COL6A5, OSCAR, LUM, SSPN, CD163, C1orf162, C7, GIMAP1, CD34, GMIP, BTN3A1, IL2RG, KDF1, EFEMP2, LRRC37B, ZBTB12, ITGB2, PALM2AKAP2, CTLA4, LYL1, RASGRP3, SUSD6, DNASE1, STAT5A, TGFB1, EVI2B, CTSZ, PLCG2, PLXDC2, E2F6, RFLNB, MMP14, CLEC1A, FHL1, HVCN1, HLA-E, ENG, PIP4K2A, KLRK1, CCDC50, LAMB1, RIPOR1, GYPC, SH3BGRL3, ANXA8, GLIPR1, C5AR1, ACP5, TNFRSF1B, HSD11B1, SOCS7, CSF1, HTRA1, SLC31A2, PTAFR, FGR, C17orf100, ATP8B4, ZNF764, CSF2RB, LY86, IL12RB1, PLCL2, HYKK, CST7, PTGDS, GBP5, EMILIN1, PDGFRB, CXCR6, BIN2, EPSTI1, MS4A1, CXCL13, SIRPB1, PIK3AP1, PILRA, GIMAP8, GZMK, XPNPEP2, CBX8, ADPRH, NABP1, GIMAP5, MAP3K14, ANXA6, RRAS, DOK2, MAP7D1, IL15RA, IL3RA, TESPA1, GPNMB, JAML, FRMD6, THBD, ZSCAN16, TIPE2, MAFB, CCL22, SLC25A15, RAB8B, P2RX1, MYO1F, MAPK11, PYHIN1, PDLIM2, PALD1, ZBED8L, RAB32, IMMP1L, CLEC4A, GPR183, CIITA, CSTA, MSR1, TAP1, LBH, EMP1, CCL18, FMNL3, PHOSPHO2, MXRA5, LXN, HAPLN3, SIGLEC10, CTSS, IRAK3, ESRP1, C1QB, CCL21, IL18BP, TAF5, PARVG, CCR1, CYB561A3, SETD6, ITIH5, CD52, MIPOL1, CTSB, IL21R, A2M, SYT11, IL10RA, UBE2L6, PIK3R5, STAU2, VASH1, CFP, LIPA, TCF21, GAS6, VCAM1, MGAT1, CD74, NRP2, GLS2, GARIN2, NOL7, NRL, ITPRIP, LARGE2, ARHGEF3, NBL1, MPP1, DAPP1, PSMB10, PLA2G5, ZNF771, PML, LYSMD1, TAGLN, TMEM119, PDE1B, MMP19, LRP1, IFI16, FMO2, EVL, CR1, APOL3, ZYX, FLT3, CCR7, CNR2, ZNF821, OLFML1, ANGPTL2, CPVL, SPDYA, TMEM140, SIT1, TBC1D4, GPR65, APBB1IP, SLC38A5, BGLAP, AOC3, PDGFRA, FCRL1, WIPF1, CRISPLD2, CCDC80, MRC1, FYB1, STK10, LAT2, PXMP2, RPP21, ZBTB47, VNN1, HPS5

Column: Table_1.XLS-TableS1_txt-Unnamed_9
Caption: genes with the largest correlations for each cancer type were shown in Supplementary Table **S1**  Click here for additional data file
Genes (960): ITK, RASSF2, MARCO, CDC45, CBX1, C2, CD33, ST3GAL2, GREM1, TRABD2A, FGD5, FCHO2, GAPT, LMOD1, TGFBR2, OLFML1, CALD1, MAN1A1, HSH2D, ZC3H8, LRRC25, UBXN10, CD48, VASH1, CXCR3, PIK3R6, OLR1, TBC1D10C, FLT3, SIGLEC1, DKC1, BCL2A1, CEP152, MYCT1, BTN3A3, ANGPTL2, NMNAT3, EDEM1, XRCC2, FANCB, BIRC7, MAP7D1, COTL1, RAC2, MFRP, SRGN, C1QB, MND1, NCF2, DNAJC3, WDCP, ABCD2, KCNMB1, CD3E, FSTL3, SAMD11, GIMAP8, HLA-DRB5, NLE1, TIE1, GAS7, LSP1, HLA-DQA1, NUGGC, SAMSN1, LRRC37B, SCIMP, MISO1, TRPV2, PTH1R, TK2, DOK3, BATF, ZNF771, TRMT61B, AXL, SLC35G1, MED30, TCF21, CCR1, PDLIM7, RAB37, RNASE4, UQCC6, CYTH4, JCAD, MYO1G, WBP1L, CD47, DLC1, S1PR4, IGFBP7, SPCS3, SPOCK2, RIN3, ARHGAP15, DEPDC4, PIR, FGD2, GPRIN3, SMIM8, CLMP, VSIG4, CD93, IL5RA, MYADM, EMB, GMFG, FCGR2A, MEF2C, LILRA6, PRPSAP2, SLC16A4, WAS, TMEM273, CD80, FLVCR1, NUF2, JCHAIN, ACP5, TNFSF12-TNFSF13, CD1C, ICAM3, SLC15A3, SYNPO, FCRLA, ADAMTS10, HCST, FAM133B, PDLIM3, IL4R, PMEPA1, PLXND1, JAM2, MS4A4A, UBA7, PHC2, CD86, TLR2, SHISAL2A, ENTPD1, LYZ, ZNF280C, TNFRSF17, FAP, KLF6, CSF1, RGS3, BGN, PSMC3IP, CYTIP, CIITA, IL1R1, IRAG1, SMARCD2, TCIRG1, PTPN7, STING1, HIVEP3, PARVG, CYSLTR1, ARHGAP45, NFAM1, FCRL4, SIGLEC5, DNAJC1, WIPF1, PAPSS2, ARRB1, VASN, ADGRE5, ATP6V1B2, EPAS1, DNAJC5B, MICAL1, AIF1, C19orf38, BNC2, GLIPR2, MRM1, ART4, ZBP1, SH2D1A, IGSF6, GBP3, CNN1, CCN1, IL7R, CHEK2, CPZ, CCR5, SP100, DOCK2, NCF1, HLA-E, CHRDL2, PODN, GASK1B, SEC24A, STAB1, GJA5, ECM2, RCCD1, LILRA5, CYBA, TNFSF13B, HROB, SLAMF8, TSC22D3, PARPBP, ZNF519, MSI2, ARHGEF10L, SIGLEC7, CASP4, APOL6, CD68, RASGRP4, SLAMF6, LILRA1, ACAP1, CFLAR, ANKRD13B, PTPRE, RHOH, STK10, ACSL5, DAB2, CARD9, INPP5D, CD300A, AKNA, NRP1, LAT2, ARHGAP30, CD74, LIN9, DIPK2B, FCRL5, CMKLR1, TMEM255B, SOD3, CCDC138, RMND5A, CD53, LILRB2, SMAD7, CD52, FPR3, IL32, IQGAP2, CD4, ITGB2, PALM2AKAP2, BFSP2, SLAMF7, FGR, VPS37D, MRGPRF, SH2D3C, CD28, STK17B, GNAI2, C11orf96, GADD45B, CCDC80, ZNF669, LILRB4, MS4A6A, TSPAN2, A2M, PCED1B, SNED1, RPS6KA2, GBP2, CTSL, JAML, FNDC8, SH3TC1, GNG11, SELP, PTGS1, SLC49A3, CXCL2, OTULINL, PTGDS, CCR4, DLG2, MEI1, CTSS, LILRA2, COIL, CLEC10A, PPM1M, DVL2, ICAM1, MXRA8, RASSF4, SPNS3, MMP19, PRKCB, KCNA3, TIMP1, ARHGEF3, CCRL2, MXD4, CAPG, OSGEPL1, NRF1, FAM186B, ILK, SLC11A1, CCL2, TIPE2, THBS1, FCGR3A, SERPINB9, SH2B3, FCMR, CD37, BRIP1, MGME1, C12orf56, IKZF1, UNC13D, KNSTRN, EVI2A, VAMP5, TSSK6, TET1, IFNAR2, LAP3, FCGR2C, SELL, GFPT2, ARL6IP5, CST7, NLRP12, TENT5C, TLR10, DDN, IL16, ACOX2, LAX1, SP140, PLEK, MNDA, LAMA4, IRAK3, PMP22, TROAP, TNFSF12, ADAM28, MRPS26, TBC1D2B, CSF3R, TNFRSF13B, EPSTI1, TICRR, HLA-DRA, CHI3L1, GIMAP6, HEPH, CTSZ, ABI3BP, CSDC2, ADAMTSL2, CADM3, TLR4, CCR6, PTGER2, FCN1, ADAM11, TMEM119, LIPT2, PDE1B, ANXA6, HLA-DOA, HLA-F, NFKBIE, CRISPLD2, IL12RB1, LAIR1, CYBB, TTC21B, CYP1B1, SERPING1, PLCB2, CCN2, AOC3, GDF9, ENPP2, C3, TRAT1, SOD2, HIC1, SYTL2, PPP1R16B, HLA-DMB, CD248, APOC1, GNG7, SYNE1, RHOG, CISH, SP110, KIAA1755, SERPINA3, CCL19, RHOJ, CPEB4, BIN2, DPEP2, STEAP4, GIMAP1, NCF4, ACTR3B, GPR132, TMEM150B, DHX35, UNG, HLA-DPA1, ITGAL, ZNF835, IQSEC1, TMEM176A, PLAUR, HLA-C, CAP1, HEXB, ADAP2, PCOLCE, GAB3, FBLN5, CXCL12, MFNG, WDSUB1, ST3GAL5, ZNF670, EMP3, CLEC4E, CNRIP1, F5, CORO1A, SH3KBP1, CD79B, CCDC170, KICS2, MMRN2, IL3RA, DPYD, C1QA, RASL12, RUBCNL, MRAS, NEK6, CCR2, TFEC, TRAIP, RAB20, PIK3CG, RAB27A, GIMAP4, PTCRA, FCGR2B, SFXN3, SSC5D, TSPAN4, CRIP2, CACNA1C, CPM, SFRP2, CEP76, ZBTB46, MICAL2, CD163, AZIN2, COL6A3, LCP2, NLRP3, TREM2, ADRA2A, ORC6, PKIG, CD6, DRAM1, CAPZB, LRRC32, SIRPB1, IFFO1, HLA-DQB1, PEA15, C1orf54, FAM107B, SEMA7A, FOLR2, RAB8B, CEACAM21, ATP8B4, CDC42SE2, CREB3L1, HAVCR2, UBASH3A, ADGRF5, HERPUD1, VCAM1, BHLHE41, TIGD1, PDLIM2, IL15RA, FSAF1, SPARC, ALDH3B1, ARHGEF6, CAMK1G, CD180, FOXP3, RASGRP3, PARP15, HNMT, VENTX, RFC5, TAGLN, ARHGAP31, IL2RB, CD3D, ICAM2, LST1, CYP27A1, SELPLG, APOE, FLI1, CSF2RB, LGMN, TMEM51, SMIM3, GNG2, CNR2, CD84, SERPINA1, THY1, STARD8, TBXAS1, CD79A, ETS1, PLD4, LDB2, ATAD5, ZFP64, CFH, ZNF594, CD300C, CCL21, LY86, CLEC14A, SNX20, CSRNP1, TNFSF13, ANTXR2, RNASE6, IRF8, CD69, PDZRN3, SPC24, POSTN, TMEM177, EMILIN1, TLR8, EVI2B, ABI3, CTSO, ARRB2, LIG3, KANK2, IFITM2, DERL3, TIGD3, C1QTNF1, TADA2A, FPR2, TESPA1, RAP1A, DENND3, LCP1, GPC6, CLEC4A, FERMT3, ITGB7, COLEC12, G0S2, LAPTM5, GZMK, HLA-B, GYPC, FMNL1, ZEB2, SPAG5, GPSM3, EHD1, TNS3, CTSK, CD19, TFEB, FCRL3, KMO, ADAM8, BCL6B, ARHGAP9, VDR, MGAT1, POU2F2, PLEKHO2, PTPRC, C17orf100, MED12L, GEM, TMEM204, KCTD12, PREX1, ICOS, ZNF674, C1R, CD300LF, IRS4, CHST11, DOK2, ZNF774, CCL22, OLFML2B, THEMIS2, LCK, SLCO2B1, CPNE5, C4A, TPSAB1, SIGLEC9, CELF2, EME1, MPEG1, PLK3, PIK3CD, FCRL1, CXCR5, ESAM, ITGA1, FGL2, APOBR, ISLR, STAT4, CXXC5, CFB, ATP10A, TRIM22, ZNF77, LPXN, JAK3, S1PR1, PTP4A2, FUCA1, ME3, PLXNA4, OLFML3, DYSF, MMP2, RFTN1, IL10RA, FBP1, DEPP1, ITGAX, CYLD, ARRDC5, B2M, IL2RG, PEG3, NPC2, TNFSF8, ESR1, APBB1IP, P2RY10, GRAP, FILIP1L, FMOD, DOCK11, SLC7A7, SSPN, ACVRL1, TNFRSF1B, WDFY4, CCL18, LHFPL6, TRAF3IP3, RNASE1, CTSH, SASH3, P2RX1, LHFPL2, SLC22A3, PTGIR, SIGLEC10, TFAP4, ADAMTS16, PLN, CEACAM4, TAGAP, MRC1, TMEM176B, BIRC3, SLCO2A1, CD22, HSD11B1, PTPRCAP, VSIR, GGTA1, TRAM1, BTK, MVP, TIMELESS, TIMP3, TREML1, UBE2J1, GPX3, ITGAM, NECAP2, GATA6, SCARF1, C7, SPN, C3AR1, GIMAP7, ADGRE2, DACT3, C19orf73, IL4I1, VGLL3, MYO1F, SLC46A3, CFP, ITGB6, SPI1, GJA4, TYROBP, CD2, PYHIN1, PAG1, CSF2RA, C1orf162, ADORA2A, AQP9, CD40LG, TRIM45, LILRB1, SAMHD1, GPR65, ADA2, C17orf75, THAP9, TRANK1, ZNF74, SLAMF1, BHLHE22, OIP5, FAT4, CDC25A, CHI3L2, PTPRB, CENPO, P2RY8, PLA2G7, RASGRP2, STX12, ASAH1, RARRES1, FXYD5, CFI, CDH5, TIMP2, CD5, ADGRG5, FYB1, HYKK, IRF1, AKAP1, ABLIM3, RHOA, HLX, PDGFRB, DPP4, GIMAP5, TLR7, GPR183, DUSP1, ARHGAP25, CD300LB, SMAP2, F10, FCRL2, CCDC69, OTX1, CXCL16, CR1, KCNJ8, TNIP1, PILRA, ATP2A3, SLC43A3, CARD8, TNFAIP3, ANXA5, RARRES2, FCER1G, CILP, S1PR2, MGP, RGS19, ARHGAP18, SPON1, LY96, MFAP4, LILRB3, MEOX2, JAK1, SCML4, CCL14, FAM20A, AGTR1, TWF2, IFI30, ZFP36L2, STAT5A, CASS4, FGFBP3, ENG, FMNL3, KIF15, C1S, ZNF831, BTLA, CTSD, KLRB1, RCSD1, NNMT, VIM, NEXN, MS4A1, KLHL31, MS4A7, SLA, OSCAR, KIAA1958, SLC39A8, MGAT4A, VEGFC, FGF7, APOL3, TXNDC15, DOCK10, SIGLEC14, MILR1, RRAS, C4BPB, CHRNA5, HSD17B4, RASAL3, C5AR1, HLA-DPB1, C1orf56, LGALS1, KLF2, IL21R, MMP7, MITF, GIMAP2, PIM2, PLXNC1, SIPA1, GNGT2, NBL1, VNN1, HK3, CXCR4, MBNL2, KLHL23, RGS18, C1QC, ADAM19, KAT2B, RGS1, PTAFR, S100A4, PSMB10, LTB, RCAN2, GGT5, SEMA6B, TNFRSF14, SLC31A2, NCR3, ZBTB12, MZB1, ZBED8L, FAM78A, HLA-DMA, KLHL6, CD63, GLRX, LITAF, FCGR1A, ALOX5AP, CD59, PLA2G5, KRT222, CD247, TMEM97, ACTA2, GPR68, CCR7, DLX6, MSR1, CNNM1, CD14, SIRPB2, DPT, CCL23, FPR1, ZCCHC24, LPL, LYVE1, PTP4A3, CD27, DOCK8, ALOX5, PECAM1, GLIPR1, TASL, NCKAP1L, STARD13, ADGRA2, PIK3R5, VNN2, IRF4, SAMD9L, EBI3, TGM2, ARHGDIB, ENC1, ABCA6, HLA-DRB1, C16orf54, P2RY13, CABYR, PRAM1, CHRM3, SCML2, SIDT1, BTN3A1, ADGRL4, RAB31, PTPN22, CSF1R, NLRC4

Column: Table_1.XLS-TableS1_txt-Unnamed_10
Caption: genes with the largest correlations for each cancer type were shown in Supplementary Table **S1**  Click here for additional data file
Genes (941): SMIM45, TSPAN11, ISL1, TEDC2, PRICKLE2, NTN1, RBMS1, STKLD1, ARHGAP22, DACT3, OGN, KCNMA1, ACSS3, NCS1, ADGRA2, LTF, MYADM, SLC16A2, GLOD5, ZNF488, PIGL, KLF8, CPNE6, OXSM, RTL5, ZNF354A, TSSK6, CRISPLD2, TAGLN, TPM1, NR2F1, PCDH9, TIMM8A, COL21A1, DAAM2, PLAAT5, NRG2, BMERB1, POU5F1B, TCEANC, DKK3, TIGD7, KLF5, MAP3K20, C10orf95, EYA4, IFI16, SH3BP1, CFI, PRIMA1, C15orf61, FAM167A, PTGDS, FEZ1, FLRT3, ACSL4, KIAA1614, GPX3, CCDC62, YPEL1, CACNA2D3, LMO4, ZNF345, CFB, CPA6, CFH, MYOF, TSPAN18, CDCA8, PBX1, HLA-DPA1, INAVA, OXER1, RARB, CD40, MUC4, ZNF516, VN1R1, HLA-DOA, CLEC18B, TSPAN2, ANO6, SNAP25, ANO5, CD74, RANBP17, B3GNT9, RAB31, SOX15, VSIR, GPD1L, TBC1D1, SLC2A4, B3GALT2, SVIL, SOX7, TNS4, CAND2, CSF1, CFTR, TTC28, CABP4, ZNF696, HOXD11, ID1, INPP5D, DOK4, NTRK3, HTRA1, PTGER2, E2F5, EVC2, ZNF677, TEFM, GJB5, STAT5A, SMIM10, KRT23, PRDM12, DENND2B, EFNA5, PRC1, RNFT2, MRGPRF, RND2, HR, C9orf85, SNAI2, OTUB2, TDP1, MTMR11, TMEM200B, COL6A2, TWIST2, PDSS1, PLEKHG3, CNN2, ARL4C, DES, LRP4, KCNQ5, AOX1, GLIS2, FGL2, LRFN1, SORBS1, SPART, WDR1, TRPV4, GNAI2, MPZL2, C9orf43, TCF7L1, CA11, PLS3, MCAM, APOBEC3D, RAB34, TSACC, L3MBTL4, ENTR1, CAV2, NPR2, STEAP3, THAP9, FOXH1, FAM227A, HEPH, DNAAF9, SLC43A3, ZNF565, DUOXA1, TNFAIP2, NOTCH1, SLC8A1, NTF4, MRRF, PRNP, GARIN2, P2RY2, EPB41L2, RHBDL3, TBC1D2, NACAD, FHL2, SMOC1, ZNF527, TGFB3, WBP1L, ETNK2, DMKN, LAPTM4B, AVPI1, IQCH, TEC, ZSCAN5A, ANGPT1, ZNF174, CLIP2, ITGA3, ZNF93, NCAM1, JPH2, GPRC5B, CHST2, FLNA, MIX23, EFEMP1, SERPINB1, SPMIP8, TGFB1I1, RND3, GAS1, EFHD1, ACTB, HLA-E, KRT15, PHF19, LURAP1, MET, MYADML2, HLF, RARRES1, FASTKD3, TRAIP, RGN, CDC42EP3, TNC, PDCD2L, FGFR2, GSTP1, PDGFD, OLFML2A, SLC14A1, XYLB, SPATA18, ITGB4, HOXD13, AHNAK2, AKR1B1, CLIC6, ARHGAP23, NDRG2, PSIP1, PUS3, ZC3H8, DSC3, BCL2, MYOCD, NAV2, DAB2IP, SLC16A4, ZNF382, ATP2B4, PLAU, CPXM1, IL4R, FZD7, ZFP36L1, DLK2, CYSRT1, FERMT2, LRRK2, RCAN2, GJB4, UBA7, TRO, KCTD14, ITGB6, ARPC2, HACD4, CLDN11, TCN2, C21orf58, CSRP1, PLEKHA2, RNASE7, SDC3, SLC52A1, KCNMB1, MATN2, KRT4, MBNL2, ATP1A2, DPYSL2, C2orf15, CTSB, TRMT10A, DFFB, CLU, SFXN3, MEIS1, SYDE1, ACTR3B, NEURL1B, CYP27C1, STX19, LIG3, RIN3, FGFR1, RHOF, FBXO43, ZNF571, ALDH3A1, SPRED1, SPARCL1, GSTM4, TRIP6, PAK5, ABCC3, SYNM, UBE2T, ITGA7, C7, S100A14, RAB38, TTLL13, CERK, SLC40A1, KRT17, METAP1D, FMO2, MCMDC2, FHL1, MX1, DUOX1, CFAP157, PGAP4, SPDL1, RBFOX3, CEP72, S100A16, CELF2, CD207, TSHZ3, FAM107A, APOBEC3C, SS18L1, SIRPA, SRGN, VIPR2, PRRX1, NIPAL4, TRPC4, LMOD1, GLIPR1, CASP1, RBM38, MITF, CHMP4C, CLIP3, PRR19, DBF4, PYCR1, NR3C1, SSPN, ITGA5, ITPRIPL1, EMILIN1, HSPA4L, PLAC8, ZNF433, MYH11, LIPT2, KLHL29, GBP1, COL6A1, SEC23A, ST6GALNAC4, SCPEP1, GLIS1, PYGM, H2BC15, ACTG2, HSF2BP, PIMREG, NES, GBP2, C1S, SDHAF3, RHCG, DIRAS3, STAC2, RGL1, PPP1R18, ITM2C, DNAH14, PRTFDC1, MOB3B, SH3PXD2B, GJB3, HS3ST3A1, SNX7, WFDC1, DNAJB5, GAS6, LPCAT2, SLC26A1, FAM151B, DPYSL3, ADCY5, ICA1, DST, DYNLT2, GATA3, MCC, KNSTRN, ZSCAN16, FNBP1, PLEKHG5, CAPNS2, TGFBR3, CBX7, ASB2, PALLD, CCND2, WIPF1, SEMA6D, TSEN2, TGM1, RUMY4, ZNF185, ATOH8, TCF4, CLTRN, ERN2, RIPK3, EME1, NYNRIN, ZNF630, MAMLD1, FOXF1, GJA1, MIS18A, ZSCAN32, TRIP13, NALF2, CD248, JPH4, GARIN5A, KANK1, KCTD10, ZGRF1, ETS2, ZNF583, NGFR, FOXC1, EVA1C, ZNF165, NUTM2F, PTGIS, NHS, KCNH2, RIPPLY3, LPAR1, TRIM22, ADGRG6, HYKK, ANXA1, RERG, PLIN4, ARHGEF17, ZNF582, FNDC8, ZNF667, LAMA4, C16orf89, LEPR, ID4, SCHIP1, ZNF607, EFEMP2, KIFC3, PDPN, PCDH7, PNMA1, SCNN1A, BOC, PMP22, SRD5A2, ZNF764, PDLIM7, MARVELD1, CNTNAP1, QSOX1, NECAB1, ERCC6L, SGCB, PRSS12, SMAD3, GNAO1, TGFBR2, CHP2, TLR2, PAQR8, RARRES2, SLC12A4, C10orf88, SRF, ZNF141, TAX1BP3, CAMK2G, ELF4, LRTOMT, PDLIM1, CSPG4, TMEM35A, CDC42EP4, HDIP1, ZNF695, CXCL17, PRDM8, SFRP1, ZNF491, CD59, ATCAY, CENPL, RNF175, C3orf70, PRELP, IRAK3, PGRMC1, SEMA5A, GDF9, EPAS1, TMEM51, TCEAL2, CACHD1, WNT3A, FGF2, TIMP2, DNMT3B, STING1, CYP4B1, PPP1R12B, MEMO1, FRMD6, FOXO1, DUOX2, S100A6, PBXIP1, BNC2, PDE4A, ZWILCH, ANKRD35, PGM5, MFN2, C3, PDZRN4, ZNF682, VCL, EPHA10, RILPL2, RARG, TP63, CCNI2, SLC24A3, ITIH5, FAM185A, SYT11, GCOM1, CCL5, TIMP3, KRT5, ETV5, EFCAB11, RBPMS, SNCAIP, TLN1, CD8A, GNL3, RBM45, GNAZ, METTL6, SERPINB9, SCN4B, SLC24A5, PTGS1, ACTMAP, FLNC, RHOB, ABCC9, CALD1, SGCE, ZNF547, ZNF2, CAV1, MVP, APOL1, GSN, GSTM2, PLCL2, SERPING1, CNN1, EFNB1, PLEKHH2, MEN1, ZNF599, ZNF443, THSD4, LONRF3, ZNF799, MXRA5, PLSCR4, ANKRD53, ZFP36L2, MRC2, TRIM29, CCDC142, TMEM17, ZNF74, FAM133B, ARHGAP20, VAV1, VAMP3, CHRDL1, PPIAL4C, TIGD3, TINAGL1, INMT, RASGRP2, JAZF1, ZNF485, TMEM106A, CRYAB, TACC1, LAYN, DUSP28, CFL2, PCYT1B, IFITM1, LGALS3, PCGF1, PDE5A, ZNF711, MASP1, ROR2, ZNF285, EFS, PGR, ROBO1, CRTAP, FAT2, SHISAL1, HESX1, CCDC8, GLI3, UBXN10, CCDC69, PLP2, PARVA, FBLN1, SPDYE3, AFAP1L2, CLIP4, CYBA, KRT7, TRAF3IP2, OLFM4, STOM, TENT5B, ZBTB25, FAXDC2, ADGRG5, ZNF566, COL17A1, IL33, C1QTNF1, SLCO3A1, SLC16A5, SCARA3, DUS4L, MSI1, GGT6, ACTN1, ADAM19, SMTN, RUMY2, HAAO, RBMS2, HLA-DPB1, HYLS1, NTN4, SCRN1, AOPEP, TNS1, RUSC2, DCAF13, ZNF30, NHLRC1, CSTA, LRP2BP, IRAG1, ADGRL3, SRCIN1, PPARGC1A, EZH2, LDB3, EHBP1L1, CLCA4, ATP1B1, C2orf76, LY75, TSPAN7, ID3, CEP68, ZNF138, H2AC15, CDH3, MSRB3, SLC2A9, PIK3CD, SCML2, SV2A, CYP2S1, TMEM40, SAMD10, FBXO17, ANXA2, TES, RAB3A, CSKMT, RUNX1, BHMT2, CASKIN1, ST6GALNAC2, ANXA6, EHD2, NRG1, TFCP2L1, DPYD, HOXD10, CYP3A5, QPRT, ARHGEF40, AKAP19, MPP2, KSR1, ZNF79, ASPA, SCN2B, SLC2A5, TMLHE, KCNJ14, SLC25A45, PAPLN, ANTXR1, SERPINB5, ACTA2, KCNJ8, UCK2, SMARCD3, SLC22A17, MYO3A, MAT2B, AGPAT4, SASS6, RGMA, C4orf46, PCP4, YAE1, IQCC, DRC11, ARHGEF25, B3GNT8, TPM2, TMEM237, CEP83, NDUFAF6, GNAL, MMP14, ZNF497, LAMB3, KCNJ15, TSLP, ACOX2, HOXA7, KCTD17, AXL, PLBD1, VSNL1, KANK2, CCDC178, ISM2, VWA5A, MYLK, MAP1A, SBK1, ADCY3, VIM, NFATC4, CAVIN1, ZNF154, QSOX2, PFN4, SYNPO, COL4A6, CCNB1, SKA3, AMOT, NT5E, ACACB, KIAA1210, ANO1, KNOP1, PROM1, SPDYA, DNAAF2, ZSCAN22, EVPLL, SLC39A2, PFKFB3, GRIK5, ZYX, RSPH10B2, NTRK2, EPHA2, PTCHD1, PDGFC, GPRASP1, NUP42, GABRP, EOGT, ALDH1A2, PLEKHO2, ZNF793, PCP4L1, CTF1, IGFBP4, PPIAL4G, RSPO3, FBXO46, TAF5, TROAP, CHST3, CENPA, DND1, GPR87, PON3, UNC5B, MSN, SEPTIN4, ADA2, MRAS, FOXD4L1, KRT13, ANP32E, RASL12, CHST15, APOBEC3G, CX3CL1, MECOM, SULF2, CHAD, ARHGEF2, EDNRA, TRPC6, LHFPL2, MEIS2, LMNA, FOLR1, PLCD3, HVCN1, ENPP6, ANK2, C1R, PHYHIP, DBNDD2, GATM, PHLDB1, SPMIP5, AJUBA, SYNPO2, MXRA7, TUBA1A, CORO1C, UBE2QL1, FAT3, CDHR1, ACSF2, SPON1, JDP2, ZNF85, OSGEPL1, LMCD1, PIGW, PIK3C2G, PRKCB, TMEM43, ARL4D, SACK1B, OPTN, CYP27A1, SPOCK3, RPP40, CES1, ZNF3, ORC6, COL8A2, HSPB8, SH3PXD2A, HPN, GABRE, VTCN1, ZFP69B, ZNF790, ZNF256, PLA2G3, WFDC2, H2AC17, PLPP3, TFAP4, MYL9, AURKA, RASSF5, CAPG, JAML, MEF2C, TUBA4A, VAV3, DMD, ITGB8, RAD51AP1, GRK4, LIMS2, SATL1, LRFN5, FCER1A, SLC47A1, NEXN, SERPINF1, ZNF530, FAM53A, VSTM4, MMP2, HSPB6, TESMIN, AOC3, PTPRU, GAS7, SPEG

Column: Table_1.XLS-TableS1_txt-Unnamed_11
Caption: genes with the largest correlations for each cancer type were shown in Supplementary Table **S1**  Click here for additional data file
Genes (954): ADGRA2, ADPRH, SYNPO, RUMY4, LRCH2, MFNG, RCAN2, DSCC1, PLXDC2, PUS7, ZNF626, PEG3, SUSD6, MRGPRF, CENPE, ADAM23, CSF1, THBD, ICA1, AOX1, POLE2, CLEC14A, KIF15, MATCAP2, EFEMP2, TRO, COL14A1, CLMP, SWSAP1, ZNF124, ZEB2, CD79A, MEOX1, PPP1R16B, CCL2, CDC25C, CCDC138, ZEB1, NXPE3, ATP8B2, CTAGE6, PTGDS, METAP1D, S1PR3, MAFB, DUSP28, EPAS1, HCLS1, BEX4, TNS2, LSP1, CBFA2T3, ITGAL, HSPA12B, IQCC, ADA2, THNSL1, SLC25A15, FAM78A, VIPR2, FNBP1, PHF24, CEP83, NUDCD1, CHRDL2, TBC1D32, PDE2A, H4C2, STK10, WDR12, SASH3, GLIS2, CHMP4C, RAPGEF1, HNRNPF, TAF1A, PKNOX2, DOCK8, RGMA, NAP1L2, ACKR1, RSPO3, POPDC1, MYO1G, NEK2, CDH5, CFH, C3, GPR183, RSPO1, C19orf73, IGFBP7, GNG7, CD37, PTPRCAP, DUSP1, EVC2, TMEM38B, NARS2, ZFPM2, MAP3K12, SYNGR1, TIMM8A, GGT5, AOC3, CD48, PLEKHG2, ELOVL4, PPAT, ADAMTSL4, IL10RA, LPAR1, KCNMA1, NACAD, IL7R, GAPT, ABCA6, MS4A7, SELPLG, FLRT2, ACAP1, FYB1, CD1D, DAAM2, ADD2, CORO1A, GUCY1B1, CD46, WWTR1, XKR4, GIMAP7, HDGFL3, LTB, MRPL48, MXRA7, TCL1A, CYCS, MRAS, TSPAN4, MGP, SPN, HJURP, PRKAR2B, TCF7L1, AKT3, ANGPTL2, TAF1D, CNN1, RBM28, LRRK2, CNRIP1, SPOCK2, HSPD1, ITIH5, SASS6, NDST1, MIX23, RCSD1, EHD2, PPIL6, RAD54B, FANCF, EPCAM, PRC1, DMAC2L, TSC22D3, CNTNAP1, ITGA5, SNORC, GNAI2, ERG, SSC5D, SKA3, FHL1, ROBO1, TMEM182, LBH, TOP2A, GIMAP4, VPS35L, ORC6, PPM1F, ALG11, EHD3, KLHL31, FCMR, CLEC1A, PPP1R18, ABI3, ODR4, STON1, GNG11, STING1, ZNF471, LRRC56, THBS4, ADAMTS1, CRISPLD2, CRYAB, PACS1, IDI2, PRIMA1, ADH1B, ADAM33, FCRLA, MCAM, RUMY1, KCNJ8, PALMD, ENPP2, VWF, LIMD2, TRIM22, NEXMIF, SYDE1, GNB4, RNLS, TIMP2, FLNA, BASP1, S1PR1, FGFBP3, TRMT11, UQCC6, ZIK1, SPC24, HVCN1, RHOJ, CAPN10, CDKN3, SPSB1, IL16, NLGN2, MYH11, RAB31, SORCS2, KLHL5, PIH1D2, PBK, RTL5, TIPIN, GPX3, CLEC10A, CENPA, OLFML1, PLPP3, ZNF385D, C11orf96, HEYL, GMFG, ARHGEF38, PLVAP, SRGN, SLCO2A1, RFC3, ETS1, RECK, RCCD1, SGO2, DKC1, VBP1, FAT4, TMEM131L, MSC, SELENOM, RNF150, THBS1, CHST15, CLDN5, SHISAL2A, CCDC126, ANLN, HNRNPA2B1, PMP22, SYNE1, HSPB6, MTRF1, RPIA, FSTL1, MPZL3, ZFP28, UCHL5, RECQL4, TBC1D31, PHOSPHO2, NRROS, MTFR2, SHE, TSSK6, TIAM1, DZIP1, MS4A6A, PRELID2, CCL21, C16orf89, ZNF670, PLCG2, WIPF1, TMEM81, CAMKMT, CDCA8, LDB2, RUMY2, ELMO1, MYLK, ARHGAP30, MTHFD2L, TRMT10A, CREB3L2, GFRA1, MUSK, GGCT, SAPCD1, NTN1, LTBP1, GRHL2, NDUFAF5, KLF9, GINS1, FAM133B, MOXD1, ARHGAP31, P2RY14, MRPL42, SPRTN, CCL19, LHFPL6, TMEM68, SAAL1, TDRP, CYP2D7, ZNF782, A2M, DUS4L, ZC3H8, CKAP2, SMPD1, ZNF692, MFAP4, TMEM119, DCN, JCAD, ZDHHC15, ADGRL4, FGD5, CLIP3, ARHGAP24, PLP1, WDSUB1, CCDC80, ANKRD44, SYNPO2, OIP5, ZSCAN16, IGFBP4, PHYHD1, TNS1, ZBTB4, EVI2A, WAS, FLI1, NUSAP1, TSN, SLA, AP1M1, TGFB1, RBPMS2, SFMBT2, GAS7, FAM185A, HACD4, FAM107A, C2CD4D, NCKAP1L, FBLN1, TUBB6, RBP5, EMP3, PEA15, ZNF667, RELN, KIF20B, ZNF774, CXCR5, ARHGAP45, FBXL7, SPIRE2, LAPTM5, RAMP2, ZCCHC4, EVC, ASB2, FBXO5, TAF5, SCN4B, FERMT2, SCARA3, FILIP1L, MAP1A, MAP7, EMILIN1, MAP6, CAND2, THEMIS2, ZC2HC1C, MMS22L, CD22, CAVIN1, ZNF521, CYGB, MAP3K3, HEG1, CELF2, SPC25, PALM, FXYD1, CLIC4, GIMAP5, CHRD, SCARA5, SYT11, TTK, CXCL12, MND1, PARVG, APLNR, MPDZ, SMO, PLEKHO1, CFL2, LRRC8C, GSTM5, HSPB8, SLC9A9, KIF18A, ACYP1, ST8SIA1, CNR1, PLEKHA8, TXLNB, CCT6A, KIF11, POU6F1, LPIN3, TIGD3, HCN3, FAM20C, ADCY5, SH2B3, BIN2, SMARCD3, HIC1, NDFIP2, FXYD6, MSN, ARHGDIB, ZNF695, ITGA7, KCNQ5, SPATA12, CENPL, PEX7, MYO9B, GAB3, MAL, PPM1M, LTBP3, ZNF485, SH3YL1, DYNLT2, LCP1, ADAMTSL3, NGFR, BNC2, GLI3, CTSO, GPSM3, TAGLN, CLIC2, RERG, ZNF467, GIT2, AFF3, CYSLTR1, MSRB3, RARRES2, BUB1B, TLL1, DPYSL3, SERPINF1, TRMT6, CADM3, LOC728392, CENPQ, SVEP1, COLEC12, CEP43, TAMALIN, CAVIN2, EFEMP1, ITGA4, TUSC3, BHMT2, BACH2, SFRP1, IGFBP5, MAP1B, TSEN2, TNFRSF13B, GLRX2, JAK3, TBPL1, DENND5A, TIE1, LMNTD2, LMO2, MAPK10, ZNF165, KCNN3, LGI2, NR3C1, CMKLR1, WBP1L, RASL12, FGF2, RORA, CD52, PRELID3B, TNFSF12, MZT1, ABI3BP, PIP4K2A, PDLIM3, RAB6C, SRPX, PDE4B, MMRN1, BLK, FAM20A, CAV1, ARMCX2, TMEM41B, PNMA8A, GYPC, CCDC150, TEFM, BORA, ARHGEF15, NNMT, ENTPD1, EVI2B, ZNF443, CPXM2, ELN, PLEKHO2, MCM9, KIF14, PTPRC, NRP1, FZD4, ABCA1, NDUFAF6, TPX2, NLRP1, GLIPR2, AP1AR, FOXF1, TCF4, ABCA8, NOVA1, GPR162, PTPN13, FLT3, MCC, RIN3, DEPDC4, TSPAN18, SLX4IP, NDC80, AQP11, FIGNL1, ARID5A, IQCH, LY9, CR2, CD53, SOD3, RASSF8, CH25H, SSH1, DCHS1, CCDC3, GIMAP8, TMEM273, ZNF423, CDK1, ADHFE1, PER1, CXCR4, ARHGAP11A, BRCC3, ACTA2, SLC25A14, CCL14, BEND5, TNC, ADRB2, P2RY8, KLHL6, STOM, VCAM1, IMMP1L, FANCL, LIMS2, ARHGAP15, OLFML3, ADAMTS10, AIRIM, ENG, ARHGAP20, VASN, GNG2, SH2D3C, MMRN2, PACRGL, MAD2L1, STARD8, COL6A2, FANCB, ACVRL1, LIN9, CD27, BCL6, MYO1F, MEF2C, CCNE2, MAP4K1, ITM2A, RHPN1, UBE2T, ITPR1, CHRDL1, CD1C, ADAMTSL1, PRICKLE1, VIM, SOX9, IL1R1, PIK3CD, MICU3, RASGRP2, TSHZ3, ELF3, ST6GALNAC6, NHSL2, ARHGEF6, SERPING1, CPEB1, FMNL1, MAP7D1, ITPKB, GSN, CENPI, MAF, HOOK1, PDGFRA, ANXA6, PIK3R5, RGL1, CD200, TRAIP, TRAF1, GIMAP1, JAM2, CHEK2, ZBTB16, CYP1B1, PRCP, DOCK2, NEIL3, MEIS1, POU5F1B, C1orf53, CYBRD1, SGO1, FRMD6, RASIP1, SNX29, KCTD10, RASSF2, AXL, ATP2B4, KIF4B, RPP40, IGF1, KIRREL3, FCER2, PECAM1, JAML, DLG4, ZWINT, ADAM19, NANP, TADA1, GHR, CD93, FIRRM, DBF4, SELL, LAMA2, SNRPN, VASH1, ST8SIA4, TTC28, LMOD1, DNASE1L2, PHLDB2, CLIP4, ARHGEF17, DLC1, CD4, C1S, ROR2, XRCC2, FMOD, ZCCHC24, PAPLN, FASTKD3, TEK, TCF21, NLGN1, C5orf34, MAGEH1, PALM2AKAP2, ARHGAP9, KIRREL1, BTK, TMEM204, DIPK2B, MNX1, SNX18, C1orf74, TSGA10, CKAP2L, DLG2, FAM117A, ABITRAM, GJA4, SLC8A1, OSMR, GIMAP6, DCLRE1A, RNASE6, VSTM4, CENPK, AUNIP, PCDHGB7, HSD17B7, TATDN1, TEX30, NUDT15, RAMP3, COL15A1, STAT5B, RASAL3, APBB1, DOCK10, FMNL3, IRAG1, ZNF57, FEZ1, TUBA1A, MTBP, DDR2, CYYR1, ICAM2, GABARAPL1, TMCC2, ZNF367, ESR1, GUCY1A1, PRKCH, SETBP1, CEP72, TGDS, ACTR5, PRIM2, ANK2, PIP5K1C, SSB, RMND1, C2orf15, SPARCL1, CLEC2B, CLSTN3, EMCN, CITED2, LEKR1, DSE, EML1, TUB, PTGS1, FRMD4A, CYP7B1, TOX2, EVL, C14orf132, CCR7, UBE3D, AMOTL1, ACTR3B, DCAF13, ZSCAN18, KANK3, CSF1R, IFFO1, TMTC1, ELK3, GALNT16, PLPP1, LCP2, SH3BP5, CSF2RB, PDZD4, LYL1, ZNF835, LAMA4, PODN, TLN1, JAM3, MYO5A, CHST8, SHANK3, TAGAP, DNAJB5, CD3E, SIPA1, SORCS1, CYRIA, CYLD, NUF2, EFCAB11, FGFR1, NOTCH2, GNAO1, H3C12, CHI3L2, PDE1B, HSF4, MDFIC, AFG1L, ARHGAP11B, ACAT2, VAMP5, SPART, CD79B, MPEG1, ZUP1, IL33, BOC, CPE, DYSF, VSIR, SPON1, TMEM47, ZNF853, CD34, VTA1, SLC22A17, MYCT1, RIC3, NDN, CMTM8, CCL22, LRRC57, PREX1, TSPAN11, ADGRL2, PRSS23, NUP35, YWHAZ, RAD51AP1, PLK4, MS4A1, IKZF1, KCNJ14, RBM45, PRMT3, RFTN1, TNXB, AARD, RHOH, ASPM, POU2F2, CBX3, SEMA3G, PTPRM, GLIPR1, RIPOR2, CYTH4, TBCE, HARBI1, TGFB1I1, HELLS, TRIT1, SMC2, CCDC69, LDOC1, C1R, PRKCB, PRICKLE2, DZANK1, RIPOR1, ZDHHC13, USP51, QKI, EFS, SLC26A6, IL6ST, MOB3A, ARHGAP25, EPB41L3, MAN1C1, FBLN5, PKIG, ZNF135, CHST2, NLGN4X, FGL2, FGF7, LIX1L, PDE1A, CEP57L1, WDFY4, ACTL6A, SELP, ZNF582, CSRP2, NR6A1, NFASC, FOXN3, ITPRIP, ZNF77, MYL9, DNA2, STAB1, GEMIN2, SALL2, SLIT3, PARPBP, PTGER3, DPT, CENPF, NPR1
